Paper: PMC12889177
Gene lists read by software from the paper's tables and supplementary files (Rummagene). Names were converted to human gene symbols, whatever the organism studied; row order is not kept.

Column: iovs-67-2-4.nxml-Table_1-Unnamed_0; iovs-67-2-4_s001.docx-0-Supplementary_Table_1_Mendelian_Randomization_of_26_Associated_Plasma_Proteins_and_Glaucoma; iovs-67-2-4_s001.docx-1-Supplementary_Table_2_Reverse_Mendelian_Randomization_of_26_Associated_Plasma_Proteins_and_Glaucoma; iovs-67-2-4_s001.docx-6-Supplementary_Table_7_Cross-Platform_FinnGen_Replication_MR_Analyses; iovs-67-2-4_s001.docx-22-Supplement_Table_23_Association_of_Plasma_Proteins_and_Incident_Glaucoma_in_UKB_Study
Genes (26): F13B GFRAL TEK KAZALD1 EFEMP1 PLXDC2 LRRC37A2 AXIN1 LAMP1 EDIL3 SERPINF1 COL24A1 PCDH7 EBAG9 ECE1 PTPN6 CSNK1D AZI2 SERPINI2 LGALS1 SEMA4C TIE1 KLRF1 HMBS GP2 FSTL3

Column: iovs-67-2-4_s001.docx-3-Supplementary_Table_4_Mendelian_Randomization_of_19_Associated_Plasma_Proteins_and_POAG; iovs-67-2-4_s001.docx-4-Supplementary_Table_5_Reverse_Mendelian_Randomization_of_19_Associated_Plasma_Proteins_and_POAG; iovs-67-2-4_s001.docx-24-Supplement_Table_25_Association_of_Plasma_Proteins_and_Incident_POAG_in_UKB_Study
Genes (19): CD177 EFEMP1 AZI2 LAMP1 RAB6A COL24A1 EFCAB14 SERPINF1 TFPI TEK CXCL9 EDIL3 PCDH7 ROBO4 PODXL KAZALD1 ARB2A TIMP3 LGALS1

Column: iovs-67-2-4_s001.docx-7-Supplementary_Table_8_Cross-Platform_deCODE_Replication_MR_Analyses
Genes (9): GFRAL TIE1 EFEMP1 FSTL3 SERPINF1 SEMA4C TEK F13B EDIL3

Column: iovs-67-2-4_s001.docx-8-Supplementary_Table_9_Bayesian_Colocalization_Analysis_of_Proteins_and_Glaucoma
Genes (24): HMBS F13B SEMA4C SERPINF1 SERPINI2 AXIN1 KLRF1 ECE1 PCDH7 TIE1 EBAG9 EDIL3 EFEMP1 COL24A1 GP2 KAZALD1 LRRC37A2 GFRAL PTPN6 TEK LGALS1 LAMP1 PLXDC2 FSTL3

Column: iovs-67-2-4_s001.docx-9-Supplementary_Table_10_Bayesian_Colocalization_Analysis_of_Proteins_and_POAG
Genes (18): LGALS1 PODXL RAB6A CXCL9 TEK ROBO4 TFPI SERPINF1 LAMP1 EDIL3 EFCAB14 EFEMP1 COL24A1 CD177 TIMP3 PCDH7 ARB2A KAZALD1

Column: iovs-67-2-4_s001.docx-14-Supplementary_Table_15_Mediation_MR_of_Inflammatory_Factors_and_Glaucoma
Genes (71): CX3CL1 CXCL10 CST5 EIF4EBP1 TNFRSF9 PLAU IL4 MMP10 CCL28 DNER FGF23 FGF5 CCL7 CXCL1 TSLP S100A12 CXCL6 IL7 TNF KITLG SLAMF1 CCL13 CXCL11 IL2RB CXCL5 HGF CCL2 CSF1 TNFSF14 SULT1A1 TNFSF11 LIF IL22RA1 CCL23 CCL20 GDNF FGF21 TNFSF12 IL18 NTF3 IL20RA CD5 CCL8 STAMBP SIRT2 IL2 FGF19 CD274 IL13 IL10 ADA TNFSF10 CCL25 CCL19 OSM CD40LG CDCP1 CD6 IL10RB IL12B IL17C IL17A CD244 CXCL9 IL6 IL5 CCL3 CCL4 LIFR NGF FLT3LG
